Source: Rummagene, which extracts columns of genes from supplementary tables. Genes are given as human symbols even where the study used another organism, and not in the table's order.

Genes (54): ACAA2 AGO2 ANGPTL4 APOBEC3C AQP3 ARMH4 ASGR1 ATRX BBIP1 BCL2 CPT1A CYP17A1 DMAC2 ELAC2 FHOD3 FLVCR1 GRHL1 HSDL2 ILDR1 INF2 ISCA1 ITGB2 JAG2 JUN KLF12 L2HGDH LPIN2 LRRN2 MCOLN3 ME3 MED1 MMP9 NINL NPLOC4 NT5C2 ORC5 PDK4 PLIN2 RBFOX2 RBM47 RNF149 RNF44 RRN3 SEMA7A SEPTIN8 SKI SZRD1 TCF7 TFAP2C TSC2 TSHB VEGFA XRCC2 ZFP36L1
Column: onc2012549x7.xls-downreg_by_ST247_1_5x_overlap-Ensembl; onc2012549x7.xls-downreg_by_ST247_1_5x_overlap-gene
Caption: Click here for additional data file

Genes (55): ACAA2 AGO2 ANGPTL4 APOBEC3C AQP3 ARMH4 ASGR1 ATRX BBIP1 BCL2 CNTNAP3 CPT1A CYP17A1 DMAC2 ELAC2 FHOD3 FLVCR1 GRHL1 HSDL2 ILDR1 INF2 ISCA1 ITGB2 JAG2 JUN KLF12 L2HGDH LPIN2 LRRN2 MCOLN3 ME3 MED1 MMP9 NINL NPLOC4 NT5C2 ORC5 PDK4 PLIN2 RBFOX2 RBM47 RNF149 RNF44 RRN3 SEMA7A SEPTIN8 SKI SZRD1 TCF7 TFAP2C TSC2 TSHB VEGFA XRCC2 ZFP36L1
Column: onc2012549x7.xls-downreg_by_ST247_1_5x_overlap-stable_id
Caption: Click here for additional data file

Genes (174): A1CF ABCA1 ABCB11 ACAA2 ACADVL ACSL5 ANGPT1 ANGPTL4 ARR3 C1QTNF9 C1QTNF9B C3orf80 CA1 CALCR CASP14 CAT CCK CCNG2 CD19 CDNF CDRT4 CFAP54 CHRNA2 CLIP2 CLMP CLVS2 COG5 COL6A3 COL9A1 CPT1A CREB3L3 CSF2 CXorf38 CYP46A1 DGAT2 DKK3 DNAJC7 DNMBP DSCAM DSG1 DTNB ECH1 ECSCR EFR3B EIF2AK2 ELANE ELOVL5 EMG1 EPSTI1 ETFDH EXOC6B FAM221B FAM9B FCRL1 FCRL5 FERMT1 FHOD3 FRY GABPB1 GJB1 GJC1 GLI2 GOLGA8A GPM6A GPR63 GRP GUCY2D HERC3 HESX1 HIPK1 HLA-DQA1 HLA-DQB1 HNF4G HPGDS HSD17B2 IDO1 IL18R1 IMPA2 IZUMO2 KASH5 KCNJ15 KLF11 KLHDC7B KLRC1 KMT2A KRT72 KRT83 KRTAP4-1 LATS1 LCN2 LMO3 LPCAT3 LRRD1 LSMEM2 MAGEE2 MCM9 MEOX1 MLYCD MOSMO MRAP MS4A5 MSANTD4 MUC19 MUC5B MXRA8 MYPN NKD1 NPR3 OR9Q1 PAQR3 PCSK6 PDK4 PIWIL4 PLB1 PLCZ1 PLIN2 PNOC POFUT1 POPDC1 PPP1R26 PRDM2 PRR14L PSTPIP2 QTRT1 RAB11B RABL2A RABL2B RBM8A RCN3 RGS16 RPH3AL SALL4 SHF SIX6 SLC25A20 SLC26A7 SLC38A4 SLC5A10 SLMAP SON SPANXN2 SPATA13 SPP1 STAR STRADA SUMF1 SUSD4 TBC1D25 TGFA TGM6 TMCC1 TMEM135 TMEM170B TMEM244 TMPRSS6 TNR TRAF3IP2 TRIM3 TRIM48 TRMT2B TVP23C-CDRT4 UFC1 UPK3A URB1 UTS2 VHLL WDR3 ZBED2 ZDHHC21 ZFHX2 ZMAT4 ZNF516 ZNF517 ZNF599
Column: onc2012549x8.xls-upregulated_by_GW501516_1_5x-name
Caption: Click here for additional data file

Genes (175): A1CF ABCA1 ABCB11 ACAA2 ACADVL ACSL5 ACTRT3 ANGPT1 ANGPTL4 ARR3 C1QTNF9 C1QTNF9B C3orf80 CA1 CALCR CASP14 CAT CCK CCNG2 CD19 CDNF CDRT4 CFAP54 CHRNA2 CLIP2 CLMP CLVS2 COG5 COL6A3 COL9A1 CPT1A CREB3L3 CRYBG1 CSF2 CXorf38 CYP46A1 DGAT2 DKK3 DNAJC7 DNMBP DSCAM DSG1 DTNB ECH1 ECSCR EFR3B EIF2AK2 ELANE ELOVL5 EMG1 EPSTI1 ETFDH EXOC6B FAM221B FAM9B FCRL1 FCRL5 FERMT1 FHOD3 FRY GABPB1 GJB1 GJC1 GLI2 GOLGA8A GPM6A GPR63 GRP GUCY2D HERC3 HESX1 HIPK1 HLA-DQA1 HLA-DQB1 HNF4G HPGDS HSD17B2 IDO1 IL18R1 IMPA2 IZUMO2 KASH5 KCNJ15 KLF11 KLHDC7B KLRC1 KMT2A KRT72 KRT83 KRTAP4-1 LATS1 LCN2 LMO3 LOC124904411 LPCAT3 LRRD1 LSMEM2 MAGEE2 MCM9 MEOX1 MLYCD MOSMO MRAP MS4A5 MSANTD4 MUC19 MUC5B MXRA8 MYPN NKD1 NPR3 OR9Q1 PAQR3 PCSK6 PDK4 PIWIL4 PLB1 PLCZ1 PLIN2 PNOC POFUT1 POPDC1 PPP1R26 PRDM2 PRR14L PSTPIP2 QTRT1 RAB11B RABL2A RABL2B RCN3 RGS16 RPH3AL SALL4 SHF SIX6 SLC25A20 SLC26A7 SLC38A4 SLC5A10 SLMAP SON SPATA13 SPP1 STAR SUMF1 SUSD4 TBC1D25 TGFA TGM6 TMCC1 TMEM135 TMEM170B TMEM244 TMPRSS6 TNR TRAF3IP2 TRIM3 TRIM48 TRMT2B TVP23C TVP23C-CDRT4 UFC1 UPK3A URB1 UTS2 VHLL WDR3 ZBED2 ZDHHC21 ZFHX2 ZMAT4 ZNF516 ZNF517 ZNF599
Column: onc2012549x8.xls-upregulated_by_GW501516_1_5x-stable_id
Caption: Click here for additional data file

Genes (202): ABCB11 ABCC3 ACAA2 ACER2 ACOXL ACSL3 ACSL5 ACSM6 ADGRF1 ADSS2 AFDN AGPAT4 AK9 ANGPTL4 AP2A1 ASAP1 ATP9A AUH BEST1 BIRC5 BMP5 BMP6 BNIP5 C4orf46 C9orf153 CACUL1 CAT CATSPERE CBLB CCDC117 CDH2 CDK5R1 CDKN3 CELF5 CHMP4B CLIP2 CPA4 CPT1A CREB3L3 CRYGN CXorf38 CYB5D2 CYP26B1 DCP1A DDB2 DLG4 DNAJC10 DNAJC19 DYNLT1 ECH1 EFR3A ELL ELP3 EPRS1 ERN1 ERP44 ETFA ETFDH EYS FBXO28 FHOD3 FKTN FMN1 FPGT-TNNI3K FSCN2 FTH1 GADD45B GAL3ST1 GALR2 GIT2 GNA13 GNAQ GRAMD2B H2AC6 H2AJ H4C16 H4C3 HAUS6 HMGCS2 HPGD HSDL2 IFFO2 IL1RAP IMMT IMPA2 INPP4B INVS IPO11 ISCA1 ISM1 ITGB3BP ITGB6 JCAD KAT6B KCNE1 KCNE4 KCNJ11 KCNK3 KDM4B KIAA1671 KLF10 KLF11 KMT5B LASP1 LIMCH1 LIMD1 LPCAT3 MAML2 MBP MEF2A MET MFSD1 MID1 MLYCD MMD MPP7 MPPE1 MRFAP1 MRPL46 MYC MYH9 NADK2 NCOA5 NEDD9 NF1 NFIC NFYA NRCAM NUDCD1 OGFRL1 PCDHGC5 PDE10A PDE1A PDE4B PLA2R1 PLIN2 PLK4 PLLP POLR3B PPP1R12B PPP1R8 PRCP PREX1 PRMT7 PSAP PTDSS2 PTPN1 RAB11B RALGPS2 RASA3 RBM47 RBMS1 RCAN1 REG4 RETN RFC5 RGS19 RGS3 RIDA RNASEH2C RPH3AL RTL3 SELENOI SERP2 SIAH1 SIK3 SIRT5 SLC25A20 SLC25A33 SLC35F6 SLC38A4 SLC7A10 SLCO3A1 SMURF1 SPEF1 SPNS3 SSR3 ST14 STXBP2 TBC1D8 TCP1 TESMIN TEX35 TGFA TMBIM1 TMEM135 TNFRSF21 TOMM7 TP53 TTC19 UBE2G1 UBR4 VLDLR WDFY2 WSB2 XTBD1 ZEB1 ZMYND8 ZNF331 ZNF367 ZNF827 ZSWIM9
Column: onc2012549x4.xls-DataFrame-name
Caption: Click here for additional data file

Genes (202): ABCB11 ABCC3 ACAA2 ACER2 ACOXL ACSL3 ACSL5 ACSM6 ADGRF1 ADSS2 AFDN AGPAT4 AK9 ANGPTL4 AP2A1 ASAP1 ATP9A AUH BEST1 BIRC5 BMP5 BMP6 BNIP5 C4orf46 C9orf153 CACUL1 CAT CATSPERE CBLB CCDC117 CDH2 CDK5R1 CDKN3 CELF5 CHMP4B CLIP2 CPA4 CPT1A CREB3L3 CRYGN CXorf38 CYB5D2 CYP26B1 DDB2 DLG4 DNAJC10 DNAJC19 DYNLT1 ECH1 EFR3A ELL ELP3 EPRS1 ERN1 ERP44 ETFA ETFDH EYS FBXO28 FHOD3 FKTN FMN1 FSCN2 FTH1 GADD45B GAL3ST1 GALR2 GIT2 GNA13 GNAQ GRAMD2B H2AC6 H2AJ H4C16 H4C3 HAUS6 HMGCS2 HPGD HSDL2 IFFO2 IL1RAP IMMT IMPA2 INPP4B INVS IPO11 ISCA1 ISM1 ITGB3BP ITGB6 JCAD KAT6B KCNE1 KCNE4 KCNJ11 KCNK3 KDM4B KIAA1671 KLF10 KLF11 KMT5B LASP1 LIMCH1 LIMD1 LPCAT3 MAML2 MBP MEF2A MET MFSD1 MID1 MLYCD MMD MPP7 MPPE1 MRFAP1 MRPL46 MYC MYH9 NADK2 NCOA5 NEDD9 NF1 NFIC NFYA NRCAM NUDCD1 OGFRL1 PCDHGC5 PDE10A PDE1A PDE4B PLA2R1 PLIN2 PLK4 PLLP POLR2M POLR3B PPP1R12B PPP1R8 PRCP PREX1 PRMT7 PSAP PTDSS2 PTPN1 RAB11B RALGPS2 RASA3 RBM47 RBMS1 RCAN1 REG4 RETN RFC5 RGS19 RGS3 RIDA RNASEH2C RPH3AL RTL3 SELENOI SERP2 SIAH1 SIK3 SIRT5 SLC25A20 SLC25A33 SLC35F6 SLC38A4 SLC7A10 SLCO3A1 SMURF1 SPEF1 SPNS3 SSR3 ST14 STXBP2 TBC1D8 TCP1 TESMIN TEX35 TGFA TMBIM1 TMEM135 TNFRSF21 TNNI3K TOMM7 TP53 TTC19 UBE2G1 UBR4 VLDLR WDFY2 WSB2 XTBD1 ZEB1 ZMYND8 ZNF331 ZNF367 ZNF827 ZSWIM9
Column: onc2012549x4.xls-DataFrame-stable_id
Caption: Click here for additional data file

Genes (131): ABCA1 ACSS1 ADAMTS6 AGFG2 AKAP12 AMIGO2 ANGPTL4 ANKLE2 ARHGAP25 ARHGAP32 ASB2 ASPHD2 BLOC1S2 BMP4 C3orf52 CA2 CAPRIN2 CAVIN2 CCDC27 CDH1 CFAP45 CHRM1 CITED4 CMSS1 CNKSR3 CNN1 COL16A1 COL1A1 COL27A1 COL4A1 CSF1 DBP DOCK10 DUSP1 EDN1 EFR3A EML1 FAM221A FBH1 FGFBP1 FHAD1 FILIP1L FNDC3B FRMD6 FST FSTL3 GAD1 GFOD1 GLI2 GNAS GPA33 GPR87 GRIN2D GZF1 HRH1 ID3 IGF2BP1 IL11 IL1R2 IL32 INAVA KLF10 LAMC2 LFNG LRP1 MAML2 MAPK8IP2 MARCHF4 MARCKS MATN3 MICAL3 MPRIP MPV17 NANOS1 NET1 NKX3-1 NXPH4 ODAPH P2RY2 PARD6B PCDHB2 PDE7B PDLIM4 PDP2 PFKFB4 PLAU PLEKHA1 PLEKHS1 PMEPA1 PPARGC1A PPHLN1 PPM1N PPP1R3B PRICKLE1 PRMT6 PROSER2 PRRX2 RARG RASAL2 RASGRP1 RBMS3 RGCC RGS2 RHOF RPRML SCG5 SEMA7A SERPINE1 SEZ6L SH3KBP1 SHISA2 SKIL SNAP29 SOX30 SPDL1 TGFBI TLR10 TMEM154 TNFAIP8 TNFSF15 TSPAN12 TUBA4A TUFT1 TULP4 UBE2I UCN2 VGLL3 VSX1 WT1 ZMAT3 ZNF343
Column: onc2012549x6.xls-DataFrame-name
Caption: Click here for additional data file

Genes (130): ABCA1 ACSS1 ADAMTS6 AGFG2 AKAP12 AMIGO2 ANGPTL4 ANKLE2 ARHGAP25 ARHGAP32 ASB2 ASPHD2 BLOC1S2 BMP4 C3orf52 CA2 CAPRIN2 CAVIN2 CCDC27 CDH1 CFAP45 CHRM1 CITED4 CMSS1 CNKSR3 CNN1 COL16A1 COL1A1 COL27A1 COL4A1 CSF1 DBP DOCK10 DUSP1 EDN1 EFR3A EML1 FAM221A FBH1 FGFBP1 FHAD1 FILIP1L FNDC3B FRMD6 FST FSTL3 GAD1 GFOD1 GLI2 GNAS GPA33 GPR87 GRIN2D GZF1 HRH1 ID3 IGF2BP1 IL11 IL1R2 IL32 INAVA KLF10 LAMC2 LFNG LRP1 MAML2 MAPK8IP2 MARCHF4 MATN3 MICAL3 MPRIP MPV17 NANOS1 NET1 NKX3-1 NXPH4 ODAPH P2RY2 PARD6B PCDHB2 PDE7B PDLIM4 PDP2 PFKFB4 PLAU PLEKHA1 PLEKHS1 PMEPA1 PPARGC1A PPHLN1 PPM1N PPP1R3B PRICKLE1 PRMT6 PROSER2 PRRX2 RARG RASAL2 RASGRP1 RBMS3 RGCC RGS2 RHOF RPRML SCG5 SEMA7A SERPINE1 SEZ6L SH3KBP1 SHISA2 SKIL SNAP29 SOX30 SPDL1 TGFBI TLR10 TMEM154 TNFAIP8 TNFSF15 TSPAN12 TUBA4A TUFT1 TULP4 UBE2I UCN2 VGLL3 VSX1 WT1 ZMAT3 ZNF343
Column: onc2012549x6.xls-DataFrame-stable_id
Caption: Click here for additional data file

Paper: PMC3938163
